Paper: PMC6290170
Gene lists read by software from the paper's tables and supplementary files (Rummagene). Names were converted to human gene symbols, whatever the organism studied; row order is not kept.

Column: Table_1.docx-3-Gene; Table_1.docx-8-Gene
Caption: sequenced the complete mitochondrial genome of C. rosea using general primers (Simon et al., **1**)  Click here for additional data file
Genes (13): MT-CO2 MT-CO1 MT-ND4L MT-ND6 MT-ATP8 MT-CO3 MT-ND5 MT-CYB MT-ND2 MT-ATP6 MT-ND3 MT-ND1 MT-ND4

Column: Table_1.docx-5-Gene
Caption: sequenced the complete mitochondrial genome of C. rosea using general primers (Simon et al., **1**)  Click here for additional data file
Genes (8): MT-ND4L MT-ND2 MT-ATP8 MT-ND4 MT-ND6 MT-CO3 MT-CO2 MT-ND5

Column: Table_1.docx-6-Gene
Caption: sequenced the complete mitochondrial genome of C. rosea using general primers (Simon et al., **1**)  Click here for additional data file
Genes (11): MT-ND4 MT-ND2 MT-ND1 MT-ATP8 MT-CYB MT-ND6 MT-ND4L MT-ND5 MT-ND3 MT-CO3 MT-CO2

Column: Table_1.docx-7-Genes_Locusta_migratoria_manilensis
Caption: sequenced the complete mitochondrial genome of C. rosea using general primers (Simon et al., **1**)  Click here for additional data file
Genes (6): MT-ND2 MT-ND5 MT-ND4L MT-ND6 MT-ND4 MT-ATP8

Column: Table_1.docx-9-Gene
Caption: sequenced the complete mitochondrial genome of C. rosea using general primers (Simon et al., **1**)  Click here for additional data file
Genes (8): MT-CO3 MT-ND4 MT-ND6 MT-CO2 MT-ND5 MT-ND3 MT-ND2 MT-ATP6

Column: Table_1.docx-10-Gene
Caption: sequenced the complete mitochondrial genome of C. rosea using general primers (Simon et al., **1**)  Click here for additional data file
Genes (7): MT-ND4 MT-ATP6 MT-ATP8 MT-ND3 MT-ND5 MT-ND2 MT-ND1

Column: Table_1.docx-11-Genes_Locusta_migratoria_manilensis
Caption: sequenced the complete mitochondrial genome of C. rosea using general primers (Simon et al., **1**)  Click here for additional data file
Genes (5): MT-ND2 MT-ND5 MT-ND4 MT-ATP6 MT-ND3
